Source: Rummagene, which extracts columns of genes from supplementary tables. Genes are given as human symbols even where the study used another organism, and not in the table's order.

Genes (974): NOL7 NFYC HNRNPC NCOA2 SRA1 CEP57 TPT1 THOC7 CSPP1 BOP1 KTN1 DHX58 KIF5B CIAO3 NUB1 CD22 GSDME BRF2 MED4 CD180 NPL PATL1 G3BP1 SON PRPF19 COIL BTG1 GOPC FBXO21 CENPF VRK3 AUP1 PKD1 DVL3 ERI3 CIPC NUF2 TAOK1 RBM23 TBPL1 WT1 SIN3A PCBP2 DMXL2 CCNB1 PPP1CA SIPA1 EHD1 GBP4 SSX2IP TUFM CENPC SEPTIN6 RBM38 TP53 PGK1 UBE2B VPS41 SF3B3 NUP50 API5 BCAS4 LYN ELFN1 ZPR1 SMCR8 CTBP2 HSH2D ATM ACTB PAX5 PRKDC CNDP2 SRP54 DDX27 CERS6 MITD1 RFWD3 SPAG7 LYL1 POU2AF1 TSNAX G3BP2 RYR1 ATRIP HDAC9 AHSA1 MLLT6 COPZ1 MYO1B GLYR1 SYPL2 FBXO5 STAT2 LIX1L HACL2 CDK1 ING4 MGRN1 RNF34 RCC1 IWS1 SOCS2 REST UBE2S UHRF1 TOP2A ACTN4 PANK2 COPG2 MYADM RBPJ IREB2 NAA10 RRP1B DGKA DNMT1 THOC5 RTN4 HAUS8 HLA-DRB3 KIF11 RRP12 MCM3AP BUB3 TBL3 PCM1 YDJC ERF EIF3E HCLS1 CCNE2 PIGA B3GALT4 FANCF SMNDC1 CCS CPSF3 NOMO1 ILF3 MCM2 MYB PHIP PMS1 RIF1 PABPC1 NDC80 MEF2D HERC1 IPO4 IGLL1 MAP4 CIAO1 ILF2 RBM4B AQR GLRX3 AGO2 BABAM2 KLHL8 CLPX TCF25 CHD7 TMED9 UCHL5 EEF1A1 COP1 PCBP1 WDR7 PDCD7 CPSF1 HEY2 ASB6 POGZ PRDM4 PFDN4 VPS11 ASH2L AASS HBS1L UBP1 RCOR1 SRP72 CNOT1 GAK LPIN1 NKTR WDR6 TCF4 CSDE1 SETD5 DHX33 HPS4 WAC CLIP2 SNX5 CKAP5 SIK3 VPS35 AAMP CLU IFT25 NBN MAF1 BAHD1 RBM28 H2BC12L PTER CCAR1 REXO1 HDAC5 E2F5 VAPA STAT3 DOCK8 APEH MKNK2 RPN1 ATP6V1F DDIT4 NRF1 CLIC1 GTF2I ELF2 ACBD6 NADK MKRN2 GMDS KDM1A ZHX2 TTK WDFY4 PCCB VPS53 PLD4 MOB1A PRPF3 TBXAS1 PPP4C CSTF3 ARFGEF1 PDIA3 CTBP1 RPRD2 ZW10 QKI MTBP KDM5C NME1 BIRC6 CCT6A FBXO8 VPS26C GBF1 PSPC1 WDR36 AMZ2 ANXA2 MINK1 ACOT7 ARCN1 ADCY6 IER2 CENPT OGT PAAF1 CTU1 TBK1 KNL1 TBCK DDX3X IMP3 INTS14 MLH1 HERC6 DCP2 ISOC1 CUL2 PCNT EPB41 URB2 INVS SKIC8 RBBP4 SELENOF ITM2C CNOT3 IFT27 TRIM24 ATAD2 RAB5B AIMP2 KLHL5 KIF15 TKT WDR3 KAT6A U2AF2 KDM5A NRBP1 LRCH3 GCC2 OTUD5 CBX6 ACACB TPX2 BAP1 COPB2 UTP3 NIP7 P4HA1 COG5 NOP56 STRN4 CLSPN SRPRA DHX15 PSMD3 ZMIZ1 ALG9 WDR82 MED16 ERCC6 APOL2 OXR1 HEXB CKLF BRCA1 HERC2 ATXN10 ZMYM4 PLCG2 SND1 MTMR4 STAG2 SPCS2 PFDN2 DDX49 ARMC1 TAP2 CHUK LEMD3 WDR12 FBXL5 FZR1 DNPH1 ARMC8 MCM10 SMG1 COPE CDK6 ZXDC MFAP1 HIBCH TET2 COPS7B CCNG2 TAPBP NMD3 POLR2A FNBP1 GNL3L SRCAP LONP2 SNX8 SLMAP ABCB7 STRN3 PDIA6 POLR2C STT3B DDX56 CDK4 DDX41 THOC2 MROH7 NOP58 TRMT1 CDC27 EMC1 SNX4 U2SURP ROCK2 ABCF2 OPA1 STK26 UBE2T NONO NOL6 UEVLD JADE2 CELF2 DHX9 SUN2 COX15 CRBN ETFB ANO6 DDX50 QSER1 FAIM NENF ZBED1 HTT MCM5 HMGXB3 MSH2 TMCO6 PLRG1 NAA50 LARP1 NBAS XPO5 SF3A3 TTC7A AXIN1 TPRKB CCNF NELFB FOXO3 BTAF1 TRAIP ETFA LBR PKN1 SPRY3 MYO5B CLCN7 IST1 ECPAS DDX5 PGAM2 MAT2B UXT EDC4 STT3A PSME3 BAG6 FLOT2 PYGL UCK2 GNPAT KDM4B WIPF2 MED24 SSH2 CDC7 CD79B UBA7 WDR77 H2AX IER5 TTF2 SPC25 CDK17 SBDS ATP5MK POMP DDX24 TAPT1 CAPZB SUPT5H RPAP3 MARK1 PDCD4 NEIL3 HIP1R UTP11 CBFA2T3 IKBIP SRP68 EHBP1 GANAB ZFR LMNB1 TLN1 MACF1 ABCF1 TPM4 FBXL3 HLA-DPA1 GMEB1 DPEP1 WDR43 MDM2 TRRAP CDCA5 CENPM BUB1B SMC1A GP2 DCXR PDS5A EEFSEC GLDC GPN1 GAS7 ACLY INTS7 FAS LARP4 PSMG3 RRM1 IPO11 CD59 WAS PIAS2 CDC6 PLCL2 STAT1 NOL11 ACAP1 CIAO2B BZW2 APOL4 AP2B1 GAA ERCC5 TRIM5 SRRD FBXO25 WDR27 ACD CIRBP EIF3A MFN2 VMP1 PCID2 RFC1 SIK2 AURKA ZBED5 ATAD5 FTO CDC20 HDAC7 PREX1 DYM EIF3B PIN4 NUP43 NCLN RFC2 TAF4 RSF1 ESYT1 MCM6 IRAG2 LAT2 TOP2B HAUS1 UBQLN2 GFM1 PNRC1 SIK1 INTS8 MED12 MYH9 NLE1 PSMD1 CCZ1B GCN1 GNAS COG2 CSRP1 GFI1 TXNIP ATF7IP CCNL2 BTF3 GPX1 RNF20 DDX1 RMDN3 BRAF PUF60 ZWINT PUS7L NOP9 HIPK3 NAA25 SMC4 PSME2 HNRNPK NPC1 EXOC4 ALDOA CENPE BBS7 FEN1 CEP85 NIBAN1 CLK1 TXLNA OSGEP LCMT2 EDEM1 CDC37 TRIT1 PIAS1 ASCC3 SUGP1 TMED4 PCNA SGTA COPS7A MCM4 ELOC STK10 HMGB2 PARP1 SIKE1 SAE1 TRAP1 OAS3 EP400 TEX10 GSE1 CDAN1 MTOR HLTF RFC3 PHTF2 CKS1B RAD21 PSMD8 ALG8 AP2M1 MYO9B APOL1 RGS14 H1-10 FLNA HNRNPL POLR3C SF3B1 IRF9 ZNF7 EMC2 DDX21 DCUN1D1 TCAF1 HNRNPU UBE2A ROCK1 AP3M1 EBNA1BP2 PPM1G BCR PRR12 INTS11 EXOC3 TRIP12 PNKP MPHOSPH9 USPL1 APEX1 TCEA1 PAN3 AHCY ABI1 TSEN2 ZIC2 INPP5D LSP1 STIL ORAI3 PDE4A CCDC88C MON1B WDR19 RGS11 ANKH ZEB2 UBR2 FGD5 MLLT1 MTCH2 HIF1A PTPRK RBM34 NOMO2 MYO1G UQCR10 ABI2 DCTN3 SYMPK ABCF3 MON2 CCNI XPO1 CCNT1 HBB SPIDR BST2 IFI30 CLIC4 CUL3 DEGS1 LAS1L RBM3 PVR DVL2 DIS3 KEAP1 AMOT JCHAIN SYNRG NEK9 RAP1GDS1 MZT1 HMCES SUMO1 SPICE1 PAWR CIB1 FGD3 FNIP1 NRIP1 EIF3D BRD2 VWA8 CLPP DCD DUS1L PDGFA MCM7 ASB3 TELO2 LSM8 MED23 ELAVL1 IKZF2 TSC2 HM13 HDAC1 ERVMER34-1 SMYD4 EGLN2 HLX SUGP2 MTDH SIM2 NPM1 SF3A1 NUP54 NEDD1 COASY MTO1 SYNE2 PXK PDCD5 SYNE3 ZMYM1 NFKB1 ESF1 ATF6B SRRM2 IFT46 CDC45 SPEN STK25 SRPK2 ZFAT ETV5 SOX4 SPTLC2 MEF2C MYL6 STK4 CDK12 TREX1 COPG1 SBNO1 WDR70 ELF1 SSRP1 PLIN2 IP6K2 GANC NDRG3 AP5B1 MSH6 ATR RPN2 POLR2G NAA38 JUN UFD1 TACC3 MLX ARPC4 RHOA TNIP2 TPR DUS2 VPS29 LDHA CTDP1 MYO19 DRG1 ELP1 WEE1 DKC1 GRHPR LRCH4 CHD8 GPKOW USO1 RPTOR SBNO2 LSM10 TNKS CIZ1 MED15 TXNRD3 EIF3L DCTN1 WASHC1 VPS45 BUB1 LLPH CPNE2 SLC1A4 EYA3 ICOSLG ASPM BDH2 NUBP1 MOV10 STX18 DCAF1 E2F4 SRPRB SPART NISCH MADD SPAG1 INTS13 MDN1 THAP8 KCNN2 HDAC3 AZIN1 STAT6 NLRP1 YPEL1 KMT2D MCRS1 HSPB1 PARP3 JAK3 POLR3E NAV1 ID3 CCND3 FDPS CSE1L RBM25 UBR4 CLINT1 RUNX1 AP1B1 NUP88 SMC3 DDB1 VPS39 NRDC EGR4 SPNS3 PSMD2 XRCC5 NOLC1 WNK1 COPA DLG1 XRCC6 SCAP BZW1 FLNB EPG5 SYK NUP93 RPA2 UBR5 MRTFA RIDA POP1 IPO9 DOCK7 JADE3 HSPA5 RIOK1 ERN1 EIF3C EIF3H NEDD8 MIF KDM5B PHF3 NCOA3 MIEF1 ELP4 GMPR2 BOLA2 MYH10 GTPBP4 AAAS SRSF4 PTBP2 ADD1 DFFA PSME4 ADNP2 TRPM2 CUL4A SESN1 UBE2N PARP4 SNTB1 SHQ1 JUNB YKT6 UTP15 EEF2 SPTBN1 NASP CRCP DNM2 DGKD MROH1 KLC1 SFPQ MBOAT7 SETX NOP16 PUM2 EMG1 DIP2B ASNS NDRG1 BRCC3 RRP7A FBXO22 EIF3F RFX7 LAMA3 PDE5A TTI1 TPD52 TIMM50 RPP38 NEDD9 TAB1 PATZ1 PNO1 FANCI AURKB TNPO1 TCF12 BRAT1 ATF7IP2 GHITM PI4KA INF2 POLR1C ARF1 TYK2 XIAP PPP6R1 FERMT3 INPPL1 SCRIB TOP1
Column: Table_4.XLSX-Sheet1-Protein_Name
Caption: source proteins and PROTAC-specific changes in source protein representation can be found in Table **S4**  Related to Figures 3C,D.All shared source protein identifications, with fold change values for each PROTAC treatment individually and as an average. Comparing proteins observed in both treated and untreated samples only  Click here for additional data file

Genes (92): MTMR6 SGK3 FADS1 KLHL6 HERC3 RABAC1 PPP2R3C BSN H2BC9 TRPM7 FLT4 GZF1 SSBP2 DPY19L1 MORF4L2 PRDX1 DSN1 GORASP1 CDC40 PGM1 SSR2 PARVG TAF8 METRN KCTD3 ISY1 SNRPE ASCC1 GBGT1 LSM12 TRIM35 RAB7A RTN3 MED30 GGA3 ODAD2 CYBB DIDO1 SGK1 PDIK1L KGD4 AP4B1 SINHCAF RCN1 RPS14 CYCS KLF10 GNAI2 ZFP36 TAF15 KIF18A CNOT9 SETSIP CYP20A1 CDC16 EXOC7 BBS9 NIN SEPTIN7 FYTTD1 GPBAR1 ST6GALNAC4 FUZ THADA RPL13A POMT2 ORC2 IRF4 FLII DAPP1 TOMM5 SLC25A32 CRLS1 SLC25A5 MRPL1 SCAF11 NOL9 SAMD1 BTBD2 RPL12 PRDX6 LMNB2 RSPH3 NCDN PNPLA2 NOL10 YWHAH PPIA PAPSS1 AKT2 BRD3 GNB5
Column: Table_3.XLSX-Sheet1-Name
Caption: 3B. The complete list of PROTAC-unique source protein identifications can be found in Table **S3**  All identified PROTAC-specific unique source proteins (shared between all 3 PROTAC treatments). These proteins are ranked by number of PSMs  Click here for additional data file

Paper: PMC6262898
